Paper: PMC12684935
Source: Rummagene, which extracts columns of genes from supplementary tables. Genes are given as human symbols even where the study used another organism, and not in the table's order.

Column: mmc1.docx-1-Gene_name
Genes (5): IRF1 STAT1 CMPK2 CD274 GAPDH
